Paper: PMC13536117
Gene lists read by software from the paper's tables and supplementary files (Rummagene). Names were converted to human gene symbols, whatever the organism studied; row order is not kept.

Column: lupus-13-2-s012.xlsx-LNvsHC-Unnamed_1
Genes (640): MMS19, KPNA6, DCTN2, RPA2, USP19, DRG1, SNRPE, MX1, BZW1, C3, RRBP1, DDX49, STXBP2, AP3D1, MON2, TRNT1, RPL30, SNU13, TMOD3, S100A4, DNAJC10, EIF5, ARHGDIB, SEC31A, EIF3C, CCT7, SLFN5, INTS10, PHYKPL, RBM4, PITPNA, HSP90B1, DOCK9, AHNAK, EML2, PTPN1, PARP4, GGA2, TPD52L2, ADSS2, RPL36AL, CIRBP, ROCK2, GSPT1, GUCY1A1, PSMD3, SPARC, BIN2, UBA6, TXLNA, FKBP5, DDX23, PSMA7, EEF1A1, H2AC14, MAP2K2, ARHGAP30, CYBB, SLC25A5, EEFSEC, HNRNPH1, YEATS4, EFHD2, DIMT1, S100A6, SELENOT, PSMD13, TRAP1, PDS5A, SFPQ, NNT, GLO1, MDH1, FAM91A1, GP6, CUL5, AP1B1, RPL8, SMARCC1, SF3A3, ACAD9, SERPINB8, MICAL1, PSMA4, PRPSAP1, ARPC1B, DMAP1, STMN1, RPS11, FLII, TCP1, ACTN4, CTSS, AKAP8L, HTATSF1, RPAP3, RAD23B, CLIC4, CAMK2D, SMARCC2, DOCK8, PTTG1IP, PDIA5, PSME2, ADSL, ERBIN, SF3B3, IQGAP1, SAE1, IDH2, SLC25A24, PDE5A, STIP1, PLEC, H1-0, EPRS1, EPHX1, MYBBP1A, PFKP, DGLUCY, ARHGAP18, LPXN, TPI1, MT-ATP8, SULT1A1, MOB1A, CAPG, HNRNPU, TRAPPC11, CROCC, SEPTIN9, RO60, SARS1, GATD3, HSPA5, SEC63, TUBA4A, NDUFB5, RAC1, RANGAP1, DDX5, DDX24, RPS15A, XRCC6, SPG21, GPD2, LMNB2, UBE2G1, DDB1, NFATC2, SNX6, CS, SNRNP200, ANXA6, STRBP, CCDC22, IKZF1, THEMIS2, NUMA1, PKM, OXSR1, ARHGDIA, PSMA5, STK10, COPS2, VPS13C, CLC, TPR, TALDO1, CPNE3, HSDL2, NEDD8, QSOX1, RASSF2, MON1B, CD74, CCT2, ITGAM, RAD21, YWHAB, CCT8, F13A1, HADHB, OLA1, LRPPRC, RSU1, DBN1, DLST, DDRGK1, HCLS1, PRDX1, AKAP8, RPL5, MAP4K1, ACSL4, TXNRD1, UFL1, DTYMK, ZYX, HNRNPA3, BLVRA, CSTA, ARMCX3, UGGT1, RASA3, HEBP2, PLA2G4A, CLTC, MCM4, PSMD2, HSPD1, TBC1D2, C8orf82, AK1, COMMD6, PPBP, RPS6, YKT6, GLG1, OXCT1, CPNE1, PARVG, WDR48, EIF5A, FMNL1, IFIT5, ATM, QARS1, AAK1, TLN1, SIN3A, PBRM1, BZW2, MCM2, STK4, CRYBG1, IPO9, CALD1, NDUFA13, MSH2, EIF3G, ACTN1, UBE2L3, ECH1, RRP9, MAPK1, DCPH1, EIF2S3, FGL2, LUC7L2, EIF3E, PSMC5, PREB, RHOA, AASDHPPT, SUB1, TWF2, MMP8, DDX39B, ENO1, GOT2, ATP6V1A, CLINT1, ATG7, MAPKAPK2, SMARCA2, PDIA4, RPL10, UQCRC2, GMPR2, PGK1, SYNE2, CTSC, LRRFIP1, SHMT2, HADHA, RBM25, GLTP, EPS15L1, GIT1, PCYOX1, ANP32E, ARHGAP45, TUFM, LTB4R, DSTN, FLNA, LDHB, SLC25A6, ZC3H7A, RPS7, HNRNPAB, PRDX2, GOLGA2, TLR2, PSMC4, SERPINB1, FARSB, RANBP2, AIP, CTR9, CHMP1B, DIABLO, COPS7A, HNRNPL, SYNE3, CYRIB, NAA50, SELP, WDR1, ADPRS, NOC4L, RPL12, WDR33, ARFIP1, SET, PSMD6, GCLC, VCL, BDH1, SLC25A40, PFKL, UMPS, SASH3, PARP1, NIBAN1, UNC13D, GAK, ATP5F1C, RAB3GAP1, RPL27, HNRNPA2B1, PGM1, YARS1, ABHD16A, GPI, RMDN1, PRKDC, PSME1, CLTA, RBM14, UBA2, SAMHD1, ACSL5, EHD1, RAC2, PRDX5, APOB, ME2, PPP3CC, AKR1B1, PABPC1, MACROH2A1, PML, IDH1, TAOK3, TPM4, COPA, MCCC1, DEK, NAP1L1, AHCY, PSMD1, DBNL, NHLRC2, SP100, DDX46, GOLGA3, EIF4A3, LSS, PSMD7, MNDA, OSBP, EXOC8, RNASET2, CLCN7, ATP5PO, EEF2, QKI, FLOT2, VPS4A, RPS19, PSMC1, COPS7B, MYOF, DDX60, PRKCSH, CAND1, SNX5, DDX17, NT5C3A, TMPO, GRPEL1, NELFA, CTPS1, RPN1, TIAL1, RPLP2, EPS15, KIF2A, RPS21, RPS16, DOCK2, MATR3, RPS14, RPS4X, ARPC4, ATP1A1, PDHA1, RPL15, SUCLG1, POLR2G, AARS1, NUP98, YWHAQ, PMVK, NSMCE1, TKT, ALDOC, ANAPC4, XPC, HNRNPR, RUVBL1, FHL1, CCZ1, GBE1, SYMPK, ILF2, CCT5, SND1, HNRNPUL2, RPL7A, PKN1, DTX3L, RPS2, EIF4G1, OTUB1, ALDH4A1, NCKAP1L, PSME3, PFAS, ELMO2, NUP50, CLU, SYNCRIP, STAT1, PRKACA, RXRA, RPL11, SEPTIN1, THUMPD1, API5, PIP4K2C, LACTB, STAG2, SMC5, RPN2, ANXA7, RNF213, ERAP2, CCT3, IQGAP2, ADK, UQCRFS1, HK1, ACLY, TRIM25, P4HB, NSUN2, TOP1, DYNC1H1, PRKAA1, PPP3CA, RPL18A, HSP90AB1, EEA1, HMOX1, PSMC6, EWSR1, SPTBN1, ARHGAP15, GNPDA1, GMPS, ERLEC1, SERPINB9, SERBP1, GDI2, NARS1, PARVB, SRRT, ERP44, ARHGAP26, POLE3, RALY, WRNIP1, MMRN1, LRP1, SMCHD1, RPS6KA3, TAF15, HYOU1, OARD1, INTS11, ACAT1, SYTL4, CHMP4B, VRK3, FASN, UBR4, RNF40, SUPT16H, CNDP2, PTK2B, DYSF, SLC2A3, EPB41, OPA1, ABCE1, NECAP2, XAB2, NIPSNAP1, RIC8A, GNAI3, RAB1A, GMFG, IST1, PRTFDC1, GBP5, CDC37, NUP205, RPL10A, SSB, TBCD, DMXL2, ARAP1, HPCAL1, PRKCB, RBBP6, TRAPPC2L, TES, ARMH3, FGA, RARS1, SF3A2, SH3KBP1, ALDH1A1, PPP2R5C, DBI, PRDX4, PPP6C, MACF1, ANXA1, PACS1, SRP54, PSMB1, DNAJC13, NPEPPS, VPS29, NAA15, CANX, PDCD6IP, CTNNBL1, BCKDHB, FGR, MYH9, LUC7L3, RPS12, SMC1A, KAT2A, XRCC5, SPTAN1, RTN4, HNRNPC, RBM22, COPS6, CD63, DNM1L, EFTUD2, TOP2B, PGLS, CASP6, IDH3G, ACO2, CFL1, IFI44, MTOR, SF3B1, PPM1G, TRIP10, SEC61G, COPB2, WARS1, HNRNPK, ATP2A3, CCT6A, TOMM70, CUL4A, ISY1, TIPRL, SSRP1, PDS5B, LRPAP1, EXOSC10, UNC93B1, VCP, AP2A1, MPDU1, PIP4K2A, GANAB, UBE2H, PPP2R1A, ILK, BCR, NAP1L4, ETFB, LDHA, SLC25A4, DDX6, GNAZ, RAP1A, PYGL, PITRM1, GCN1, MCM7, S100A8, CAP1, DHX9, PRPF8, TECR, PRKCD, PDK3, TIMM50, RNF20, GNAI2, VAT1, VPS33A, BPI, MTREX, NOL11, TACO1

Column: lupus-13-2-s012.xlsx-LNvsSLE-Unnamed_1
Genes (164): PGK1, SARS1, PRDX1, HNRNPAB, MAP4K1, ANXA6, GBE1, IQGAP1, CHAMP1, PLEC, HSP90B1, TOP2B, ARHGAP18, RPS6KA3, GNPDA2, PDIA4, PTPRC, RPL8, FMNL1, TPD52, EIF5A, RPS21, USP24, CCAR2, CAPG, ARHGDIA, ERAP1, UBE2L6, CAMK2D, TRIP12, CD36, RPL3, ALG10, CPOX, ATP2B4, CLU, ERAP2, ADI1, DMAP1, FTH1, SASH3, EFTUD2, PAICS, ACAD9, STMN1, TOR1A, SLC2A3, SNTB1, SF3A2, SRPRA, DOCK2, SF3B2, VAT1, ERP44, HSPD1, RAB5B, PFKP, PSME4, API5, ARHGDIB, PDS5A, CSK, PRKDC, FYB1, MYH9, U2AF2, SPTAN1, HNRNPA3, PSMA1, RAD23B, NAA15, ARMCX3, PDIA5, SEPTIN2, RPS3A, MMP8, HNRNPU, EIF2AK2, PSMC6, SSB, ACAT1, UCHL5, DRG1, PYGL, XRCC5, GANAB, ARHGEF6, HSP90AB1, CFL1, DDX49, HPCAL1, SERPINB8, PSMD13, ROCK1, GUCY1A1, CD74, DDX5, TXN, NUP50, SNX5, CSNK1D, BLVRA, ATP2A3, RAB5C, CANX, PGD, IFI35, DCK, PFN1, PTPA, ACTN4, UBQLN4, DHX9, SNRPE, NEDD8, PDS5B, TRIP10, APOB, FMR1, OTUB1, NT5DC3, DDRGK1, TKT, PPID, CFDP1, ENO1, STAT3, PRDX5, KIF21A, ATM, HSP90AA1, TPR, NSMCE1, XRCC6, EEA1, SLC33A1, OARD1, RASSF2, LRRC59, CTSS, GMPR2, FGL2, DHX30, AHNAK, DDX17, MLKL, BDH1, DNAJB1, LUC7L3, SLC25A12, APMAP, VPS45, ACLY, RAD21, THOC1, RNF213, MPDU1, ATP5F1D, SELP, P4HB, OLA1, MCM7, GNAI2, VPS13C
